Gene lists read by software from the paper's tables and supplementary files (Rummagene). Names were converted to human gene symbols, whatever the organism studied; row order is not kept.

Genes (7): MMP2, POLR1F, POLR1D, RAMP2, ADM, POLR3B, GAPDH
Column: ijms-25-01031.nxml-Table_1-Genes

Paper: PMC10816075
